Gene lists read by software from the paper's tables and supplementary files (Rummagene). Names were converted to human gene symbols, whatever the organism studied; row order is not kept.

Genes (42): ACP3, APOL2, ATF3, BATF, BCL2A1, CCL3, CD226, CFLAR, CLDN14, CREB3L2, CXCR5, DEPP1, DTX3L, ETV6, FOXP1, GPR183, HIVEP1, HSP90B1, IL12A, IL4I1, MAP3K20, MCTP1, MOCOS, NEDD4L, NFKBIZ, PARP15, PIM2, PLSCR2, PMAIP1, PRDM1, RASGRF1, RBM47, RFFL, RHEX, SEC11C, SH2D3C, SOCS3, SQSTM1, STAT3, TCF4, VPS4B, ZBTB32
Column: 41598_2021_94805_MOESM3_ESM.xlsx-a_UP_transcr_-UP_STAT3-H3K4me3-Gene_ID; 41598_2021_94805_MOESM3_ESM.xlsx-a_UP_transcr_-UP_STAT3-H3K4me3-Gene_Name; 41598_2021_94805_MOESM3_ESM.xlsx-a_UP_transcr_-UP_STAT3-H3K4me3-unique_list_of_up-regulated_genes
Caption: their promoter, as well as a H3K4me3 histone modification (Supplementary Figure S3a, Supplementary Table **S2**)  Supplementary Information 3

Genes (14): APOL2, BATF, BCL2A1, CXCR5, IL10, IL10RA, IL12A, IL2RB, IL6, NFKBIZ, PIM2, PRDM1, SOCS3, STAT3
Column: 41598_2021_94805_MOESM3_ESM.xlsx-a_UP_transcr_-UP_STAT3-H3K4me3-genes_reported_by_Hardee_et_al
Caption: their promoter, as well as a H3K4me3 histone modification (Supplementary Figure S3a, Supplementary Table **S2**)  Supplementary Information 3

Genes (523): AASDH, ABCA7, ABCD2, ACAA1, ACACA, ACKR3, ACP3, ADAM28, ADAR, ADAT3, ADGRL1, ADI1, AFTPH, AHCTF1, AIFM1, AIM2, AKT2, ALDH16A1, ALKBH3, ANAPC2, ANKRD17, ANKRD33B, ANKRD39, ANKRD42, AP2M1, AP3B1, APOL2, APOLD1, APPL1, ARHGAP11B, ARID1A, ARID5A, ARID5B, ARL5B, ARL6IP5, ASB2, ASXL1, ATF2, ATF3, ATF7IP, ATP5F1D, ATP9B, AUP1, B3GAT3, BANK1, BATF, BBX, BCL2A1, BHLHE40, BKGD, BORCS5, BPNT1, BRAF, BRD8, BSCL2, BTBD1, C18orf54, C1RL, C2orf42, C3orf38, CABIN1, CABLES2, CANT1, CAPS2, CAPZA2, CCBE1, CCDC117, CCDC125, CCDC47, CCDC9, CCL3, CD226, CDK16, CDYL, CEBPZ, CENPU, CEP135, CEP162, CEP164, CEP95, CFAP54, CFAP69, CFLAR, CGGBP1, CHAMP1, CHEK2, CIRBP, CITED1, CLASP1, CLASRP, CLDN14, CLDND1, CLEC17A, CLEC2D, CLHC1, CLTB, CNDP2, COLEC11, COX14, CPEB4, CPSF3, CRB1, CREB3L2, CREBL2, CREBRF, CRK, CSNK1G2, CSTF2T, CXCR5, CYBC1, CYRIB, CYSRT1, CYTH2, DCAF1, DCP1B, DDB2, DDX25, DDX42, DDX5, DDX55, DEPP1, DHX8, DKKL1, DNAJB1, DNAJB9, DOCK6, DPAGT1, DTNBP1, DTX3L, DUS3L, DUSP2, DUSP22, EBPL, EDEM2, EFEMP2, EHBP1L1, EHMT1, EIF2B4, EIF3K, EIF4E, ELP2, EMC2, EMD, EML2, EML3, EPG5, EPS15, ERCC2, ERI1, ESS2, ETFBKMT, ETV6, EXOSC9, FAM228B, FCRL3, FERRY3, FLYWCH1, FOSB, FOXK1, FOXK2, FOXP1, FPGS, G0S2, GADD45B, GAR1, GCLC, GEN1, GLA, GMPPA, GNB1L, GPCPD1, GPR18, GPR180, GPR183, GSTK1, GTSF1L, HDAC4, HEATR1, HELB, HEMK2, HIKESHI, HINFP, HIVEP1, HLA-E, HNRNPH2, HNRNPU, HNRNPUL1, HPF1, HSCB, HSP90B1, HTRA2, IARS2, ICAM1, IDH3A, IER3IP1, IFT172, IFT20, IFT56, IGF1R, IKZF1, IL12A, IL4I1, IL6ST, IMMP2L, ING2, INTS10, IQGAP1, IRAK4, IRF1, IRF2, IRF8, IRF9, ITGB1BP1, JAK3, JPT1, JUNB, KANSL1L, KANSL3, KANTR, KCNJ4, KCTD6, KIF16B, KIF20A, KIF2A, KMT5A, KRI1, LAMTOR5, LAPTM4A, LARGE1, LDAH, LDHA, LENG9, LIAT1, LMNB1, LNPEP, LRRC32, LRRC61, LY96, MAD2L2, MAK16, MAML3, MAN1A1, MAN1B1, MAP1LC3B2, MAP3K13, MAP3K20, MAP4K1, MAST1, MBD2, MBD6, MBNL1, MCL1, MCTP1, MDM2, MED12L, MED15, MED16, MED26, MGAT4B, MIIP, MNMIP1, MOCOS, MON1B, MORC3, MORN1, MPZL1, MRPS21, MUC1, MVP, MX2, MYD88, MYO1G, MZF1, NAA15, NAA35, NABP2, NAMPT, NARS1, NDUFA3, NDUFAF6, NDUFAF7, NDUFB4, NDUFC1, NDUFV2, NEDD4L, NF2, NFATC4, NFKB2, NFKBIZ, NIBAN3, NLRX1, NME9, NOA1, NOL10, NOP53, NRDC, NUBPL, NUDCD3, NUDT17, NUDT22, NUP54, NXT1, OSCAR, OTUD7B, PACC1, PARP15, PARP9, PDE8A, PGK1, PHYKPL, PIH1D1, PIM2, PISD, PLSCR2, PMAIP1, PML, POFUT3, POLR2B, POLR2I, POLR3A, PPFIA1, PPM1F, PPP1R12C, PPP1R15A, PPP1R3B, PPP2R3B, PRDM1, PRDM15, PRELID3A, PRMT2, PRPF6, PRSS27, PSMB3, PTEN, PTMA, PUS3, PUS7L, PWP1, RAB27A, RAB29, RAB4B, RAB5A, RABGAP1L, RAD51AP1, RALBP1, RANBP1, RASGRF1, RB1CC1, RBM47, RBM8A, RELB, RER1, RFFL, RGS1, RHEX, RNF114, RNF151, ROM1, RPL13A, RPL28, RPL34, RPRD2, RPS11, RPS2, RPS27A, RPS5, RPUSD4, RRAS, RTBDN, RTF1, RTL10, RUNX1, SAMD10, SBNO2, SCAF1, SCAF11, SCAMP1, SCAMP4, SCYL3, SDHD, SEC11C, SEC14L1, SERF2, SERTAD3, SF3B6, SGMS1, SH2D3C, SIK3, SIRAL1, SKIL, SLAIN1, SLC25A44, SLC2A5, SLC37A3, SLC39A1, SLC39A6, SLC8B1, SLF2, SMARCC1, SMARCC2, SMARCD2, SMC6, SMG1, SND1, SNRNP70, SNX17, SOCS3, SPINT2, SPRY1, SPRY4, SPTBN4, SQSTM1, SS18L2, SSNA1, SSR1, STAG1, STAT1, STAT2, STAT3, STOML1, STRADA, STT3A, SUB1, SUMO2, SYAP1, SYT7, TAB3, TADA2A, TAF1, TAF1D, TARS1, TARS2, TBC1D15, TBC1D8, TBCB, TBL1XR1, TCF4, TEAD2, TENT5C, TET1, TFG, THAP5, THAP7, TIMM8B, TJP3, TM9SF2, TMEM140, TMEM238, TMEM259, TNFAIP1, TNK2, TNRC6B, TOP1, TOR3A, TRAPPC2B, TRAPPC5, TRAPPC9, TRIM28, TRMT2A, TRMT61A, TRNAU1AP, TRPT1, TRPV3, TTBK2, TUBB4A, TUT7, TXNL1, TXNL4A, UBAC1, UBAC2, UBALD1, UBALD2, UBE2D3, UBE2Q1, UBE2S, UBN2, UBR1, UBXN8, USF1, USP3, USP32, UVRAG, UVSSA, VMA21, VPS11, VPS4B, VRK3, VWA5A, WDFY2, WDR7, WWOX, XRN2, YIPF1, ZBED5, ZBTB32, ZBTB41, ZBTB7B, ZC3H4, ZC3HAV1, ZCCHC2, ZMAT3, ZMIZ1, ZMYM5, ZNF106, ZNF175, ZNF260, ZNF292, ZNF304, ZNF324, ZNF324B, ZNF444, ZNF446, ZNF460, ZNF461, ZNF473, ZNF484, ZNF521, ZNF547, ZNF548, ZNF575, ZNF584, ZNF787, ZNF805
Column: 41598_2021_94805_MOESM3_ESM.xlsx-b_STAT3_UP_assoc_transcripts-Gene_ID
Caption: their promoter, as well as a H3K4me3 histone modification (Supplementary Figure S3a, Supplementary Table **S2**)  Supplementary Information 3

Genes (508): AASDH, ABCA7, ABCD2, ACAA1, ACACA, ACKR3, ACP3, ADAM28, ADAR, ADAT3, ADI1, AFTPH, AHCTF1, AIFM1, AIM2, AKT2, ALDH16A1, ALKBH3, ANAPC2, ANKRD17, ANKRD33B, ANKRD39, ANKRD42, AP2M1, AP3B1, APOL2, APOLD1, APPL1, ARHGAP11B, ARID1A, ARID5A, ARID5B, ARL5B, ARL6IP5, ASB2, ASXL1, ATF2, ATF3, ATF7IP, ATP5F1D, ATP9B, AUP1, B3GAT3, BANK1, BATF, BBX, BCL2A1, BHLHE40, BKGD, BPNT1, BRAF, BRD8, BSCL2, BTBD1, C18orf54, C1RL, C2orf42, C3orf38, CABIN1, CABLES2, CANT1, CAPS2, CAPZA2, CCBE1, CCDC117, CCDC125, CCDC47, CCDC9, CCL3, CD226, CDK16, CDYL, CEBPZ, CENPU, CEP135, CEP164, CEP95, CFLAR, CGGBP1, CHAMP1, CHEK2, CIRBP, CITED1, CLASP1, CLASRP, CLDN14, CLDND1, CLEC17A, CLEC2D, CLHC1, CLTB, CNDP2, COLEC11, COX14, CPEB4, CPSF3, CRB1, CREB3L2, CREBL2, CREBRF, CRK, CSNK1G2, CSTF2T, CXCR5, CYBC1, CYRIB, CYTH2, DCAF1, DCP1B, DDB2, DDX25, DDX42, DDX5, DDX55, DEPP1, DHX8, DKKL1, DNAJB1, DNAJB9, DOCK6, DPAGT1, DTNBP1, DTX3L, DUS3L, DUSP2, DUSP22, EBPL, EDEM2, EFEMP2, EHBP1L1, EIF2B4, EIF3K, EIF4E, ELP2, EMC2, EMD, EML2, EML3, EPG5, EPS15, ERCC2, ERI1, ESS2, ETFBKMT, ETV6, EXOSC9, FAM228B, FCRL3, FERRY3, FLYWCH1, FOSB, FOXK1, FOXK2, FOXP1, FPGS, G0S2, GADD45B, GAR1, GCLC, GEN1, GLA, GMPPA, GNB1L, GPCPD1, GPR18, GPR180, GPR183, GSTK1, GTSF1L, HDAC4, HEATR1, HELB, HEMK2, HIKESHI, HINFP, HIVEP1, HLA-E, HNRNPH2, HNRNPU, HNRNPUL1, HPF1, HSCB, HSP90B1, HTRA2, IARS2, ICAM1, IDH3A, IER3IP1, IFT172, IFT20, IFT56, IGF1R, IKZF1, IL12A, IL4I1, IL6ST, IMMP2L, ING2, INTS10, IQGAP1, IRAK4, IRF1, IRF2, IRF8, IRF9, ITGB1BP1, JAK3, JPT1, JUNB, KANSL1L, KANSL3, KCNJ4, KCTD6, KIF16B, KIF20A, KIF2A, KMT5A, KRI1, LAMTOR5, LAPTM4A, LARGE1, LDHA, LENG9, LIAT1, LMNB1, LNPEP, LRRC32, LRRC61, LY96, MAD2L2, MAK16, MAML3, MAN1A1, MAN1B1, MAP1LC3B2, MAP3K13, MAP4K1, MAST1, MBD2, MBD6, MBNL1, MCL1, MCTP1, MDM2, MED12L, MED15, MED16, MED26, MGAT4B, MIIP, MNMIP1, MOCOS, MON1B, MORC3, MORN1, MPZL1, MRPS21, MUC1, MVP, MX2, MYD88, MYO1G, MZF1, NAA15, NAA35, NABP2, NAMPT, NARS1, NDUFA3, NDUFAF6, NDUFAF7, NDUFB4, NDUFC1, NDUFV2, NEDD4L, NF2, NFATC4, NFKB2, NFKBIZ, NIBAN3, NLRX1, NME9, NOA1, NOL10, NOP53, NRDC, NUBPL, NUDCD3, NUDT17, NUDT22, NUP54, NXT1, OSCAR, OTUD7B, PACC1, PARP15, PARP9, PDE8A, PGK1, PHYKPL, PIH1D1, PIM2, PISD, PLSCR2, PMAIP1, PML, POFUT3, POLR2B, POLR2I, POLR3A, PPFIA1, PPM1F, PPP1R12C, PPP1R15A, PPP1R3B, PPP2R3B, PRDM1, PRDM15, PRMT2, PRPF6, PRSS27, PSMB3, PTEN, PTMA, PUS3, PUS7L, PWP1, RAB27A, RAB4B, RAB5A, RABGAP1L, RAD51AP1, RALBP1, RANBP1, RASGRF1, RB1CC1, RBM47, RBM8A, RELB, RER1, RFFL, RGS1, RHEX, RNF114, RNF151, ROM1, RPL13A, RPL28, RPL34, RPRD2, RPS11, RPS2, RPS27A, RPS5, RPUSD4, RRAS, RTBDN, RTF1, RTL10, RUNX1, SAMD10, SBNO2, SCAF1, SCAF11, SCAMP1, SCAMP4, SCYL3, SDHD, SEC11C, SEC14L1, SERF2, SERTAD3, SGMS1, SH2D3C, SIK3, SIRAL1, SKIL, SLAIN1, SLC25A44, SLC2A5, SLC37A3, SLC39A1, SLC39A6, SLC8B1, SMARCC1, SMARCC2, SMARCD2, SMC6, SMG1, SND1, SNRNP70, SNX17, SOCS3, SPINT2, SPRY1, SPRY4, SPTBN4, SQSTM1, SS18L2, SSNA1, SSR1, STAG1, STAT1, STAT2, STAT3, STOML1, STRADA, STT3A, SUB1, SUMO2, SYAP1, SYT7, TAB3, TADA2A, TAF1, TAF1D, TARS1, TARS2, TBC1D15, TBC1D8, TBCB, TBL1XR1, TCF4, TEAD2, TENT5C, TET1, TFG, THAP5, THAP7, TIMM8B, TJP3, TM9SF2, TMEM140, TMEM238, TMEM259, TNFAIP1, TNK2, TNRC6B, TOP1, TOR3A, TRAPPC5, TRAPPC9, TRIM28, TRMT2A, TRMT61A, TRNAU1AP, TRPT1, TRPV3, TTBK2, TUBB4A, TUT7, TXNL1, TXNL4A, UBAC1, UBAC2, UBALD1, UBALD2, UBE2D3, UBE2Q1, UBE2S, UBN2, UBR1, UBXN8, USF1, USP3, USP32, UVRAG, UVSSA, VMA21, VPS11, VPS4B, VRK3, VWA5A, WDFY2, WDR7, WWOX, XRN2, YIPF1, ZBED5, ZBTB32, ZBTB41, ZBTB7B, ZC3H4, ZC3HAV1, ZCCHC2, ZMAT3, ZMIZ1, ZMYM5, ZNF106, ZNF175, ZNF260, ZNF292, ZNF304, ZNF324, ZNF324B, ZNF444, ZNF446, ZNF460, ZNF461, ZNF473, ZNF484, ZNF521, ZNF547, ZNF548, ZNF575, ZNF584, ZNF787, ZNF805
Column: 41598_2021_94805_MOESM3_ESM.xlsx-b_STAT3_UP_assoc_transcripts-Gene_Name
Caption: their promoter, as well as a H3K4me3 histone modification (Supplementary Figure S3a, Supplementary Table **S2**)  Supplementary Information 3

Genes (639): ABCA1, ABCA6, ABCA9, ABHD17C, ABI3, ABTB2, ACOT9, ACOXL, ACP3, ACSM1, ACVR1C, ADAM12, ADAMDEC1, ADCY9, ADD3, ADGRE3, ADRA1B, ADTRP, AFF2, AHNAK, AICDA, AKAP12, ALDH3A1, ALPK2, AMPD2, ANK3, ANPEP, AOAH, APBB2, APOL2, APOL3, AQP4, ARHGAP22, ARHGAP24, ARHGAP25, ARHGAP31, ARHGAP42, ARHGEF11, ARHGEF25, ARID3B, ARK2C, ARNT2, ARRB1, ASB13, ASNS, ATF3, ATN1, ATP4A, ATP8A1, ATP8B4, B3GALNT1, BAIAP2L1, BATF, BBOX1, BCAS4, BCL2, BCL2A1, BCL2L14, BCL6, BEAN1, BHLHA15, BHLHE41, BIRC3, BMP7, BTNL9, C5AR1, CABLES1, CABYR, CACNA1A, CACNA1B, CACNA1D, CAMK1, CAMK4, CAPN11, CAPN13, CASK, CASP10, CAV1, CCDC50, CCDC80, CCL22, CCL25, CCL3, CCND1, CCND2, CCNG2, CCR1, CCR7, CD109, CD22, CD226, CD27, CD28, CD300LB, CD44, CD48, CD52, CD7, CD83, CD9, CDHR1, CDK14, CDKN1A, CDKN1C, CDT1, CECR2, CEP170B, CEP70, CFAP69, CFLAR, CHI3L2, CHLSN, CHN2, CHST2, CKB, CLDN14, CLDN23, CMTM7, CNTN6, CNTNAP1, CNTNAP4, COL19A1, COL1A2, COL9A1, CR1, CR1L, CR2, CREB3L1, CREB3L2, CREB5, CRTC3, CRYAA, CRYM, CSRNP3, CTDSPL, CTIF, CUX1, CUX2, CXCL13, CXCR5, CYFIP1, CYP11A1, CYSLTR2, DACT1, DAPK2, DAZL, DCC, DCLK2, DCN, DDIT4, DEPP1, DEPTOR, DGKG, DIO2, DIP2C, DLGAP1, DMRT1, DNAH7, DNAJA4, DNASE1L3, DOCK10, DOK6, DRAM1, DSCAML1, DSE, DSTN, DTHD1, DTX3L, DUSP16, EBI3, ECHDC3, EDN1, EEPD1, EHF, EHHADH, ELAVL3, ELFN1, ELL2, ENTPD1, EPAS1, EPB41L1, EPB41L5, EPS8, ERBB4, ETV5, ETV6, EYA2, FADS2, FAM3B, FAM9C, FBP1, FBXL18, FCMR, FCN1, FCRL1, FCRL5, FEZF1, FGR, FIBIN, FLVCR2, FMO1, FNDC1, FOXA3, FOXP1, FRK, FRMD4A, FURIN, FXYD2, GALNT2, GALNT3, GALNT6, GATA4, GATM, GBA3, GCNT1, GCNT3, GCSAM, GDF7, GIMAP8, GJB2, GLCCI1, GNA15, GNB4, GNG7, GPM6A, GPR18, GPR183, GPRC5B, GPRC5C, GRAMD1B, GRIN2A, H1-2, H2BC12, HEG1, HEMGN, HEPACAM2, HERC6, HGSNAT, HIVEP1, HLA-DQB1, HLA-F, HLF, HLX, HMOX1, HOMER2, HS2ST1, HSP90B1, HSPA6, HSPG2, HTRA3, HVCN1, ID2, IER2, IGF1, IGF2BP2, IL10, IL10RA, IL12A, IL12B, IL15RA, IL19, IL1R2, IL20RA, IL2RA, IL2RB, IL4I1, IL6, INPP4B, INSM1, INSR, IRAK3, IRF4, IRF5, IRS1, IRS2, ITGA1, ITGA2, ITGA4, ITGAL, ITK, ITPKB, IVNS1ABP, JAK1, JUN, KANK1, KBTBD12, KCNJ12, KCNMB2, KCNQ3, KHDRBS3, KIAA1217, KIAA1549, KIAA1549L, KIF26B, KLF2, KLHDC8B, KLHL23, KRT17, L3MBTL4, LATS2, LBH, LCK, LDLR, LDLRAD2, LDLRAD3, LGALS3, LHFPL2, LILRB4, LIMD1, LITAF, LMAN1, LMO4, LONRF2, LOXL1, LPAR3, LRIG3, LRP5, LSP1, LSR, LTB, LTBP1, LY75, LY9, LYPD6B, MAFB, MAML3, MAN2A2, MANSC1, MAP3K20, MAP7, MAPK10, MARCKS, MATK, MBNL3, MBOAT1, MCAM, MCTP1, ME1, MESP2, MET, MFAP5, MFHAS1, MGMT, MGST1, MINDY4, MLKL, MMP17, MMP7, MOB3A, MOCOS, MPEG1, MPPED2, MRC2, MSH5, MTSS1, MVB12B, MXRA7, MYADML2, MYBL1, MYH11, MYL9, MYO1E, MYOCD, MYRF, N4BP3, NABP1, NCF1, NCF2, NCR2, NDRG1, NEB, NECTIN1, NEDD4L, NEIL1, NEK6, NFKBIZ, NLRP4, NR4A2, NR4A3, NRCAM, NRIP1, NRROS, NSG1, OLFM3, OSBPL10, P2RY1, P2RY6, P2RY8, P3H2, PACSIN1, PAG1, PAK6, PANX2, PARD6G, PARP12, PARP14, PARP15, PAX2, PCBP3, PDE4B, PDE4C, PDLIM1, PDLIM3, PEAK1, PHACTR2, PHLDA1, PIGR, PIM1, PIM2, PIP4K2A, PKHD1, PKHD1L1, PKIG, PLA1A, PLAAT3, PLAGL1, PLBD1, PLCL2, PLEKHA4, PLEKHF2, PLEKHG7, PLPP7, PLSCR2, PLXNA2, PLXNC1, PLXND1, PMAIP1, PNKD, PNMA3, PNOC, POGLUT3, POMC, POU2F3, POU3F1, PPP1R18, PPP1R26, PRAG1, PRAME, PRDM1, PRDM10, PRKCA, PRKCB, PRKCH, PRTG, PSEN2, PSMA8, PTAFR, PTEN, PTGDR, PTGER4, PTGIR, PTK2, PTK2B, PTPN1, PTPN13, PTPRR, PTPRS, PXDN, PYGO1, RAB13, RAB17, RAB29, RAB8B, RAI14, RALYL, RAP1GAP2, RAPGEF1, RAPGEF5, RASGRF1, RASSF6, RASSF8, RAVER2, RBM47, RDX, RFFL, RGCC, RGS1, RGS12, RGS16, RGS7, RHEX, RHOBTB2, RHOBTB3, RHOU, RIN2, RIN3, RIPOR1, RNF130, RNF150, RNF213, RNF43, ROR1, RPS6KA2, RTKN2, RUBCNL, RYR1, RYR2, S100A16, S100A4, S1PR1, S1PR2, SAMSN1, SATB1, SCARB2, SCN3A, SEC11C, SELL, SEMA3G, SEMA4C, SEMA7A, SEPTIN9, SERINC5, SERPINB6, SESN2, SH2B2, SH2D3C, SH3BP5, SH3TC1, SHROOM2, SIGLEC14, SIGLEC5, SIGLEC6, SLA, SLAMF1, SLAMF7, SLC12A3, SLC12A7, SLC16A5, SLC25A42, SLC2A13, SLC43A2, SLC45A1, SLC47A1, SLC5A12, SMO, SNAI2, SNX18, SNX22, SNX9, SOAT2, SOCS3, SOX2, SOX5, SP6, SPIB, SPIRE1, SPNS3, SPOCK2, SPRED1, SPRY2, SPSB1, SQOR, SQSTM1, SSPN, ST3GAL1, ST3GAL5, ST7, STAG3, STAT3, STAT4, STEAP1B, STIM1, STK10, STK17A, SULF2, SYNE1, SYNE2, SYT4, SYTL3, TAFA5, TBC1D9, TCF4, TCL1A, TEC, TET2, TFAP2C, TFCP2L1, TFEC, TFF3, TGFA, TGIF1, TGM2, THRB, THY1, TLR2, TLR8, TMC8, TMEM119, TMPRSS6, TNFAIP2, TNFRSF13B, TNFRSF1B, TNFRSF8, TNFSF14, TNN, TOX2, TP53BP2, TP53I11, TPCN1, TPD52, TPRG1, TRIB1, TRIB2, TRIM31, TRIM55, TRPM2, TRPS1, TSKS, TSPAN14, TTC28, TTC7B, TTC9, TTLL7, TTN, TUBB2B, ULK2, UPP1, USP44, VOPP1, VPS4B, VSNL1, WBP1L, WNK2, WNT7B, WSB1, WWC1, XBP1, YAP1, YPEL2, ZBBX, ZBTB32, ZC3H12C, ZDHHC14, ZFAT, ZNF311, ZNF318, ZNF365, ZNF469, ZNF608
Column: 41598_2021_94805_MOESM3_ESM.xlsx-d_significant_DEGs_RNA-seq-geneID; 41598_2021_94805_MOESM3_ESM.xlsx-d_significant_DEGs_RNA-seq-Gene_name
Caption: their promoter, as well as a H3K4me3 histone modification (Supplementary Figure S3a, Supplementary Table **S2**)  Supplementary Information 3

Paper: PMC8322331
